Source: Rummagene, which extracts columns of genes from supplementary tables. Genes are given as human symbols even where the study used another organism, and not in the table's order.

Genes (468): ABCB1 ABL2 ACER2 ACTA2 AEN ALOXE3 ANKRD13C ANKRD49 AP1G1 AP3M1 AP4B1 AP5M1 API5 ARHGAP21 ARHGAP5 ARID3B ARL6IP1 ARRDC3 ARRDC4 ASF1B ATAD2B ATF2 ATG16L1 ATG5 ATPSCKMT AZI2 B3GALNT1 BACH1 BAG2 BAG3 BAIAP2 BANP BAZ1B BCAS2 BCL10 BCL2L12 BLOC1S2 BRF2 C1D CACYBP CAP2 CASP7 CBLL1 CCDC117 CCDC126 CCDC150 CCDC47 CCDC59 CCN1 CCNC CCNE2 CCNT1 CCNT2 CCT4 CDC25A CDK5RAP2 CDK7 CDKN1A CEMIP2 CENPO CENPQ CENPW CEP76 CEP97 CHAF1B CHCHD3 CHEK1 CHM CHRNA10 CHRNA5 CHST3 CKS2 CLCF1 CLIP1 CLTC CNOT4 CNOT6L COIL COPS8 CPEB3 CPEB4 CRY2 CRYAB CSRNP1 CUL1 CWC25 DCAF10 DCLRE1B DCP1A DDX6 DGKG DIAPH3 DISP1 DNAJA1 DNAJA4 DNAJB6 DNAJB9 DNAJC24 DSC3 DUSP16 E2F6 EFCAB7 EID3 EPC1 EPDR1 EPRS1 ETV3 EXOG EXOSC9 FADS2 FAF2 FAM111B FAM133B FAS FASTKD5 FBXO28 FBXO30 FBXO33 FBXO8 FBXW7 FERMT3 FH FOSB FOSL1 FOSL2 FOXA1 FXR1 GABPA GABPB1 GBE1 GCLM GHITM GINS2 GINS3 GMEB1 GOLPH3L GPHRB GPN1 GPR3 GSKIP GSTCD GTF3C3 H3-3B HAT1 HBEGF HNRNPH2 HRH1 HSP90AA1 HSPA14 HSPA4L HSPA6 HSPB8 HSPE1-MOB4 IDE IKBIP IKZF5 IL6R IMPA1 INIP INO80D INTS6 ISY1 ITGB3BP KBTBD4 KBTBD8 KCTD6 KDM2A KDM4A KDM4C KDM5A KDM6A KIAA0232 KIAA0586 KIAA0753 KIAA1217 KLHL15 KLHL25 KRCC1 KRR1 LARP4 LARP4B LEMD3 LIN52 LPIN1 LRIF1 LRPPRC LRRC8A MAEA MAFF MAML1 MAP2K3 MAP2K4 MAP3K14 MATCAP2 MBD4 MCM5 MCM9 MDC1 ME1 MED17 MED23 MED27 METTL4 MFAP3 MFAP3L MFSD11 MGME1 MICB MMADHC MORF4L2 MPZL3 MRPL18 MRPL45 MRPL50 MSANTD3 MSMO1 MTERF1 MTF2 MTMR6 MXD1 MYNN NAA16 NAF1 NAIF1 NASP NAV3 NCAPH2 NCOA7 NCSTN NDEL1 NEMF NFATC3 NIPA2 NOCT NOTCH1 NPLOC4 NPR2 NSMCE2 NSRP1 NSUN6 NUDT9 NUP50 NXT2 OBI1 OFD1 ORC3 ORC6 OSBPL11 PALLD PAPOLG PCF11 PCNA PCSK7 PCYT1A PDE12 PDPK1 PEG10 PEX12 PGF PI4K2B PIP5K1A PITX2 PLEKHF2 PLPP3 PMAIP1 PNLDC1 PNRC2 POLA2 POLE PPID PPIL4 PPM1D PPP1R12A PPP1R15A PPP2R2D PPP4R2 PPP4R3B PRIM2 PRIMPOL PRPF3 PRPF4 PRR22 PSMC1 PSMC2 PSMD7 PTP4A1 PWWP3B RAB21 RAB30 RAD18 RAE1 RAET1G RAET1L RANBP10 RANGAP1 RAP1B RASAL2 RB1 RBBP5 RBM7 RC3H1 RCBTB2 RDH11 RFPL2 RMI1 RMI2 RNF111 RNF115 RNF19A RSPRY1 RSRC2 RTTN S100A2 SC5D SDR42E1 SENP1 SERINC4 SERPINH1 SESN2 SGMS2 SHLD3 SLC10A7 SLC25A44 SLC30A1 SLC30A6 SLC35B3 SLC35G2 SLC51A SMC2 SMCR8 SMG8 SNIP1 SNW1 SNX13 SNX3 SOCS6 SOS2 SPAG1 SREK1 SRF SRP9 SRSF11 STAG1 STAMBP STK38L STK40 SUV39H1 SUZ12 SYNJ1 TBCCD1 TBX3 TCEANC TDG TEFM TET2 THAP10 TLR6 TM7SF3 TMED5 TMEM184C TMEM217 TMEM88 TMTC3 TNFRSF10D TOB2 TOPBP1 TOR1AIP1 TPBG TRIM16 TRIM26 TRIML2 TSHZ1 TSPYL4 TSSK2 TSSK6 TTC23 TTC32 TUT7 TXNL4B UBE4B UBP1 UBQLN1 UBR2 UBR7 UBXN4 USP1 USP16 USPL1 VIPAS39 VPS37B VPS50 WBP11 WDR20 WDR37 WDR81 WSB1 XRCC4 YBX1 YOD1 YTHDC1 YTHDF3 YWHAG YY1 ZBED5 ZBED8L ZBTB1 ZBTB34 ZBTB40 ZBTB43 ZBTB6 ZC3H4 ZC3H7A ZCCHC10 ZCCHC8 ZFP37 ZFX ZFY ZFYVE9 ZKSCAN5 ZMYM4 ZNF100 ZNF107 ZNF112 ZNF124 ZNF134 ZNF14 ZNF142 ZNF175 ZNF177 ZNF181 ZNF189 ZNF222 ZNF225 ZNF227 ZNF235 ZNF26 ZNF266 ZNF273 ZNF274 ZNF280C ZNF302 ZNF304 ZNF329 ZNF385B ZNF407 ZNF425 ZNF428 ZNF430 ZNF440 ZNF473 ZNF530 ZNF547 ZNF548 ZNF596 ZNF674 ZNF675 ZNF700 ZNF714 ZNF738 ZNF746 ZNF75A ZNF800 ZNF804A ZNF92 ZSCAN26 ZSWIM6 ZW10 ZWILCH
Column: 41598_2018_34855_MOESM2_ESM.xlsx-Gene_Profile_45-gene
Caption: together based on similarity to form clusters of significant profiles. Of the 50 profiles, **1**  Table 1

Genes (401): AARS1 AASDH AASS ABCB8 ABCC1 ACACB ACAD10 ACCS ACP1 ACTR3B ACTR3C ADAM10 AFAP1 AFDN AGA AGTPBP1 AHCYL1 AK7 ALCAM ALPK1 AMOTL1 ANAPC1 ANKRD18A ANKRD24 ANKRD28 AP1S3 AP3S1 ARHGAP29 ARHGEF10 ARHGEF16 ARL14EPL ARMC9 ATP11A ATP13A3 ATP2B1 ATP2B4 ATP6V0A2 ATP8B1 ATP9A BACE1 BBS10 BCL9L BEST1 BHLHE41 BMP8B BTF3L4 BTN3A2 C2CD5 CAMK2N1 CAMKK1 CAMSAP1 CAPRIN2 CASP10 CCDC110 CCDC112 CD44 CDCP1 CELSR3 CEP120 CEP57L1 CFAP97 CHD3 CHST1 CHTOP CMIP CNTNAP3 COL13A1 CPE CREB3L2 CSNK1E CSTA CTBS CYP20A1 DCUN1D2 DDX55 DDX60 DENND3 DGKD DHX33 DHX58 DLG1 DNAJC18 DNAJC25-GNG10 DOCK1 DOCK9 DOP1B DPAGT1 DRAM1 DSP DYNC1LI2 EBF4 EDEM1 EGFR EIF4G3 ELAPOR2 EML1 EPB41L4A EPB41L4B EPS15 ERLIN2 ERMP1 ERVMER34-1 ESPN ESRP1 EXOC6 EXPH5 EZH1 FAM120A FAM161A FAM20B FAM234B FAT1 FCHO2 FCSK FGD6 FGFRL1 FNDC3A FOXL1 FRAS1 FUT8 GAB1 GARNL3 GATA3 GCOM1 GGT1 GINS4 GMCL1 GNAL GNG12 GNL3L GNPNAT1 GPM6A GPRC5A GRAMD4 GTF2H2C HACE1 HDHD2 HIP1 HIVEP3 HLA-DQB1 HLCS HMGXB4 HNRNPA1L2 HOOK1 HOXB3 HOXB9 IFNL3 IFT80 IGF2BP3 IL15RA IL18R1 IL1RAP IL32 IL4R IMMP2L IMPACT IPO7 IRF2BP2 ITCH ITGA2 ITGA2B ITGA6 ITGB1 ITGB4 KCNK7 KCNN4 KDM1B KHDRBS3 KIF5A KLF4 KLF7 KMT5B KRTAP2-3 LAMC1 LAMP3 LAT2 LCOR LIAS LMAN1 LMF1 LMX1B LRATD2 LRP11 MACC1 MACROD2 MAL2 MALT1 MAMLD1 MAN2C1 MAP4K5 MAP7D3 MAPK8 MARCKS MBTD1 MBTPS2 MCFD2 MED13L MEF2C MEGF6 MFHAS1 MICAL2 MIOS MKNK2 MMD MMP1 MMRN2 MRPS10 MSTO1 MT-ND4L MTCL1 MTDH MTFR1 MTMR4 MTR MYO15A MYO15B NAA15 NAB1 NACA NAMPT NANP NBPF15 NBPF26 NEBL NELL2 NFATC2 NFYA NPHP3 NRARP NRN1L NRP1 NSMCE4A NT5DC3 OGT P4HA1 PABPC1L PAN2 PAQR3 PAQR6 PARM1 PAXIP1 PCSK4 PDGFC PDIA6 PEAR1 PHF6 PHKA1 PHLPP1 PJA2 PLEKHA2 PLEKHH2 PLXND1 PMS2 POC1B POFUT1 PPFIBP1 PPIL6 PPIP5K1 PPP1R14C PPP2R3B PPP3CB PRKAA1 PRKD3 PRKG2 PTK2 PTK2B PTPDC1 PTPN12 PTPN13 PTPRA PTPRK PUM1 PXN QKI R3HDM2 RAB11FIP1 RAB28 RAPGEFL1 RASA1 RBMS2 RBPJ RECK REV1 RGMB RHBDD1 RIOK1 RPGR RUNDC3B RYK SBF2 SCARF2 SCGB3A2 SCMH1 SEC23A SEL1L SEMA3B SEMA7A SERAC1 SGK3 SHANK2 SKIC3 SKP2 SLC18B1 SLC20A1 SLC20A2 SLC22A15 SLC23A2 SLC24A1 SLC25A37 SLC2A3 SLC31A1 SLC35A5 SLC35F2 SLC39A10 SLC45A1 SLC4A7 SLC6A17 SLCO4A1 SMAD2 SMC3 SMC5 SMC6 SMIM11 SMPD3 SOAT1 SPRED3 SPRY4 SPTSSA SPX SRCAP SRCIN1 SRGAP1 SRGAP2C SSH1 ST3GAL3 ST7L STARD4 STT3B SUN1 SYCE1L SYTL2 TADA2A TADA3 TAF1 TAF1A TASP1 TCIRG1 TCP11L2 TGDS TGFBR2 THOC2 THSD4 TM9SF4 TMCC3 TMED7 TMEM245 TMEM38B TNC TNFAIP3 TNFAIP8 TOM1L1 TRAPPC6A TRIM25 TRIM29 TRIM9 TRMT10B TRMT11 TRPM7 TSLP TSPAN12 TSPAN7 TSTD2 TTC21A TTC3 TTC39B TWIST1 UBA6 UFSP2 UGGT2 USO1 UTRN VCAN VHL VIM WWC2 XPO4 XPO5 XYLT1 YBX2 YEATS2 YIPF6 ZDHHC17 ZFAND1 ZFP1 ZFP36 ZMYND8 ZNF133 ZNF202 ZNF333 ZNF341 ZNF438
Column: 41598_2018_34855_MOESM2_ESM.xlsx-Gene_Profile_9-gene
Caption: together based on similarity to form clusters of significant profiles. Of the 50 profiles, **1**  Table 1

Genes (650): AACS ABAT ABCB9 ABCF2 ABCG1 ACOT11 ACP7 ACSS2 ACTN1 ACTN4 ACVR1B ADAMTS10 ADAMTS17 ADARB1 ADCY9 ADD3 ADGRG6 ADNP AGK AGPAT3 AKT2 ALDH4A1 ALPL ANAPC16 ANKFY1 ANKH ANKRD16 ANKS1A ANXA2 ANXA3 AP2A2 AP3D1 APBB1 APOBEC3C APPL2 ARHGAP44 ARHGEF17 ARL15 ARRB2 ASAP3 ATG4B ATP5MC2 ATP5PO ATXN10 AXL B4GALNT3 B9D2 BABAM2 BAHCC1 BCAM BCL2L2 BDKRB2 BMP4 BMP7 BRSK1 BTBD6 BTD BTF3 BTNL9 C2CD2 CA9 CABLES1 CACNA2D2 CADM4 CALM3 CALU CAPN6 CARM1 CASP2 CASP4 CBFA2T3 CBX8 CCDC85C CCNG1 CCNG2 CCNJL CD46 CD79B CDPF1 CDX2 CELSR1 CEP170 CEP20 CEP41 CEP85 CES2 CES3 CHD7 CHST14 CIB2 CITED1 CKAP4 CLPB CMTM8 CNNM3 CNNM4 COG2 COG7 COL18A1 COL1A1 COL6A1 COPZ1 COQ8B COX5B CRABP2 CRELD2 CRISPLD2 CRTC1 CS CSAG2 CTBP2 CTDSP1 CTDSPL CTH CTNNBIP1 CUX1 CYB5B CYBRD1 CYFIP1 CYP26B1 CYP2U1 CYP4V2 CYTH4 DAP DAPK2 DCAF11 DCAF7 DCAKD DCBLD1 DDIT4L DDX31 DEF6 DENND1A DENND2B DKK1 DLG4 DLX4 DMTN DNAJA3 DNAJB5 DNMT3B DOC2B DPH1 DPH5 DPYSL4 DRG2 DTNA DTX4 DUSP22 DYRK3 E2F4 EEIG1 EFNA2 EFR3A EGLN3 EHD2 EIF2D EIF2S3 EIF3K ELK1 EMP2 ENC1 ENTPD6 ENTREP1 ENTREP3 EPB41 EPHB2 EPHB4 EPN3 ERCC6L ERF ESD ESPL1 ESYT2 ETS2 EXOC2 EZR F2RL1 FADD FAM117A FAM151A FAM171A2 FAM25A FANCE FAR2 FBLN1 FBXO21 FBXO41 FBXO9 FCHO1 FEZ1 FGD1 FHIT FICD FMNL1 FMNL3 FNTB FOCAD FOXD1 FSTL1 FTO FUT2 FZD3 G6PD GAA GAL3ST1 GAS6 GATAD1 GCN1 GDPD1 GEMIN4 GGACT GGT7 GJB3 GLB1 GLRX GLUD1 GNB1 GNPAT GPC3 GPC4 GPR162 GPR37 GPR39 GRHPR GRM4 GSTM4 GSTZ1 HBG2 HCN2 HDAC6 HELZ2 HERC6 HEXA HEXIM2 HIVEP1 HLA-DMA HMG20A HMGA2 HNF4A HNRNPF HOXB13 HOXC13 HR HS3ST3B1 HSD17B11 IDH3G IFI6 IFIH1 IFITM3 IFT46 IFT57 IL11 IL17RC IL18 IMMT INO80 INPP5E INPP5J IQANK1 IQCE IRAK4 IRF1 ITGA7 ITPK1 IVD JAG1 KCNK5 KCTD14 KCTD15 KIF16B KIF3C KIFC1 KIFC2 KIRREL1 KLF2 KLK6 KNOP1 KRT17 KSR1 L3MBTL3 LARGE1 LARP1 LARS1 LCMT2 LFNG LIF LINGO1 LITAF LLGL1 LMO7 LRFN1 LRFN3 LRIG1 LRIG3 LRRC75A LRRC8D LYN LYPD1 LZTS1 M1AP MAGEA9B MAGED2 MAP2K2 MAT2A MATCAP1 MAX MBOAT1 MCF2L MERTK METTL17 MGAT5B MINDY4 MKS1 MMP19 MOCOS MPP2 MRPS27 MRPS6 MRS2 MSI1 MSLN MTA1 MTMR11 MTSS2 MYH10 MYH15 MYOM3 NAAA NAP1L1 NBPF10 NBPF3 NCK1 NCKIPSD NCOR2 NDE1 NDRG4 NDUFA10 NDUFS1 NDUFS2 NDUFS7 NEO1 NES NFIC NLGN2 NOA1 NOD2 NOVA2 NPEPL1 NPHP4 NPRL3 NQO1 NR2F1 NR2F2 NR4A1 NSMF NTF4 NTN1 NUAK1 NUBP1 NUDT12 NUDT4 NXN OBSCN OGDH OGFOD1 OLFM1 OLFML2B OPLAH OSBP2 OSBPL5 OSTC OTUB2 PAK1 PANK4 PAPSS2 PARP3 PASK PATL1 PAX2 PAX6 PBX2 PC PCDH1 PDCD2 PDGFRL PDK2 PDK3 PDLIM3 PDXDC1 PEDS1-UBE2V1 PFKP PFN2 PGAP2 PGLS PHKA2 PHLDB1 PI4KA PICK1 PIF1 PITPNA PITPNB PITPNM1 PITX1 PKN3 PLAT PLCD3 PLCG1 PLCG2 PLEKHB1 PLEKHG5 PLEKHH1 PLP2 PLXNB1 PLXNB3 PMPCB PNPLA4 PNPO POLR1A POLR3B PPA2 PPARG PPFIA3 PPP1R3B PPP2R2A PPT1 PRCP PREP PREX1 PRH1 PRKAG1 PRKCSH PRMT7 PROSER3 PRRC2B PRSS27 PRX PSD PSMD5 PSPC1 PTAFR PTPRS PTRHD1 PUDP PXDN PYGB QTGAL RAB11B RAB11FIP3 RAB38 RAB4A RABGAP1L RABGGTA RAD23A RALGAPA2 RARG RASA3 RASL11A RASSF2 RASSF5 RAVER1 RAVER2 RBBP4 RFXANK RGS9 RHPN2 RIBC2 RIGI RNF123 RNF125 RNF130 RNF214 RNF44 RPH3AL RPL23A RPL3 RPL30 RPS11 RPS29 RPS7 RPS8 RSBN1L RTN4RL1 RUFY1 RYR1 SAXO3 SBNO2 SEC14L2 SEC14L4 SELENON SEMA3F SEMA4B SEMA4C SEMA4D SEMA6B SERPINB9 SETMAR SEZ6L2 SFXN1 SFXN3 SGSM2 SH2B3 SH2D4A SH3BP1 SH3D19 SH3KBP1 SH3TC1 SH3TC2 SHANK3 SHC1 SHROOM3 SLC12A5 SLC16A9 SLC19A1 SLC25A12 SLC25A48 SLC26A6 SLC35G1 SLC38A3 SLC4A11 SLC7A5 SLC8A2 SMAD3 SMARCD2 SMIM3 SMTNL2 SMURF2 SNAP23 SNAPIN SND1 SNN SNTB2 SNUPN SOCS7 SOWAHB SOX13 SPATS2 SPIDR SPNS2 SPRR1B SPTB SPTBN2 SREBF2 SRR ST6GALNAC2 STARD5 STIM1 STIM2 STK11IP STK17B STK3 STRIP2 STRN4 STX2 SUFU SULF2 SULT1C2 SUSD2 SYN2 SYNCRIP TADA1 TAF15 TBC1D19 TBC1D25 TBC1D2B TBC1D32 TBL1X TCF7L1 TCF7L2 TCHP TCN1 TCTN3 TDP1 TECPR2 TFAP4 TGFA TGFB1I1 THEM4 TIFA TIPE1 TJP2 TLE2 TMBIM4 TMEM131 TMEM168 TMEM171 TMEM183A TMEM200A TMEM63C TMEM80 TMEM94 TMOD1 TMX1 TNFRSF25 TNFSF12 TNRC18 TNS3 TOP1 TOP3B TRABD2A TRAF3 TRAM2 TRIB2 TRIM5 TRIM69 TRIM8 TRMT2B TRMT5 TSLIG3B TSNARE1 TTC13 TTC38 TTC7B TTF2 TVP23C-CDRT4 TYRO3 UBE2E1 UBE2E2 UBE2I UNC5B URB2 USP11 USP24 USP3 USP6NL UXT VAPA VAV1 VAV2 VEGFA VPS35 VWA8 WARS1 WDR41 WDR91 ZBTB3 ZC4H2 ZDHHC1 ZHX2 ZMIZ2 ZNF185 ZNF195 ZNF239 ZNF358 ZNF362 ZNF414 ZNF512B ZNF608 ZNF784 ZNF839
Column: 41598_2018_34855_MOESM2_ESM.xlsx-Gene_Profile_1-gene
Caption: together based on similarity to form clusters of significant profiles. Of the 50 profiles, **1**  Table 1

Paper: PMC6240095 (part 5 of 5)
